Paper: PMC12538735
Source: Rummagene, which extracts columns of genes from supplementary tables. Genes are given as human symbols even where the study used another organism, and not in the table's order.

Column: 12870_2025_7395_MOESM9_ESM.xlsx-sheet-Unnamed_11
Genes (5): GAA, FBN2, CGA, AGA, TSHZ1
